Gene lists read by software from the paper's tables and supplementary files (Rummagene). Names were converted to human gene symbols, whatever the organism studied; row order is not kept.

Genes (710): ABCA1, ABHD17B, ACAA2, ACER2, ACO1, ACOT12, ACTL7A, ADAMTS12, ADAMTS19, ADAMTS6, ADAMTSL1, ADCY10, ADGRV1, AGGF1, AGTPBP1, AGXT2, AK3, AK6, ALDH18A1, ALDH1A1, ALDH7A1, ALDOB, ALPK2, AMACR, ANKDD1B, ANKRA2, ANKRD31, ANKRD34B, ANKRD55, ANXA1, AOPEP, AP3B1, AP3S1, APBA1, APC, APH1A, APTX, AQP3, AQP7, ARB2A, ARHGEF10L, ARHGEF28, ARHGEF39, ARID3A, ARK2C, ARK2N, ARL14EPL, ARL15, ARRDC3, ARSB, ARSK, ATAD2, ATG10, ATG12, ATOSB, ATP5F1A, ATP5ME, ATP8B1, ATP8B2, AUH, B4GALT1, BDP1, BHMT, BNC2, BRD10, BRIX1, BTF3, C18orf54, C1QTNF3, C6, C7, C9, CA9, CAAP1, CAMK4, CAPSL, CARM1, CARNMT1, CARTPT, CAST, CCBE1, CCDC112, CCDC125, CCDC152, CCDC171, CCDC68, CCDC81, CCL19, CCL21, CCL28, CCNH, CCNO, CD180, CD274, CD72, CDC14B, CDC20B, CDC37L1, CDC42SE2, CDK7, CDKN2B, CDO1, CELF4, CEMIP2, CENPH, CENPK, CEP120, CEP78, CER1, CERT1, CETN3, CFAP53, CHD1, CHRNA6, CHRNA7, CHRNB3, CHSY3, CKMT2, CKS2, CLEC5A, CLTA, CMYA5, CNTFR, CNTLN, CNTNAP4, COL7A1, COMMD10, CORO2A, CPLANE1, CPLX1, CPLX4, CREB3, CREB3L4, CRHBP, CRIPTO, CSNK1G3, CSPG4, CTIF, CTSL, CTXN3, CWC27, CYP3A7, DAB2, DAPK1, DCAF10, DCAF12, DCC, DCP2, DCTN3, DDX4, DENND4C, DEPDC1B, DGKQ, DHFR, DHX29, DIMT1, DIRAS2, DMGDH, DMRT1, DMRT2, DMRT3, DMXL1, DNAI1, DNAJA1, DNAJB5, DNAJC21, DNAJC25, DOCK8, DTWD2, DYM, DYNAP, ECPAS, EDIL3, EEF2, EFNA5, EGFLAM, ELAC1, ELAVL2, ELL2, ELOVL7, ELP1, EMB, ENC1, ENTREP1, EPB41L4A, EPG5, EPHA2, ERAP1, ERBIN, ERCC6L2, ERCC8, ERMP1, ERVMER34-1, ERVW-1, ESM1, F2R, F2RL1, FAM151B, FAM169A, FAM174A, FAM219A, FAM240B, FAM81B, FANCC, FANCG, FBN2, FBP1, FBP2, FBXL17, FBXO4, FCHO2, FECH, FEM1C, FER, FGF10, FKTN, FNTA, FOCAD, FOXB2, FOXD1, FOXE1, FREM1, FRMD3, FRMPD1, FSD1L, FST, FXN, FYB1, GADD45G, GAK, GALT, GARNL3, GAS1, GBA2, GCNT1, GCNT4, GDA, GDNF, GFM2, GHR, GIN1, GKAP1, GLDC, GLIS3, GLRX, GNA14, GNAQ, GNE, GNG10, GOLM1, GOLPH3, GPBP1, GRAMD2B, GRHPR, GRIN3A, GRP, GTF2H2, GZMA, GZMK, HABP4, HACD4, HAPLN1, HAUS1, HAUS6, HCN1, HDHD2, HEMGN, HEXB, HINT1, HINT2, HMGCR, HMGCS1, HNRNPK, HOMER1, HOOK3, HSD17B3, HSD17B4, HSDL2, HSPB3, HTR1A, IDNK, IDUA, IER3IP1, IFNA2, IFNW1, IFT74, IL11RA, IL31RA, IL6ST, IL7R, INIP, IPO11, IQCN, IQGAP2, ISCA1, ISL1, ISOC1, ITGA1, ITGA2, JAK2, JMY, JUN, KANK1, KATNAL2, KCMF1, KCNN2, KCNV2, KDM4C, KGD4, KIAA0825, KIAA1328, KIAA1958, KIF24, KIF27, KIF2A, KLF4, KLF9, KLRG2, LHFPL2, LIFR, LINGO2, LIPG, LIX1, LMAN1, LMBRD2, LMNB1, LNPEP, LOX, LOXHD1, LPAR1, LPL, LRP8, LRRC2, LURAP1L, LVRN, LYRM7, LYSMD3, MACIR, MALT1, MAMDC2, MAN2A1, MAP1B, MAP3K1, MAPK4, MARCHF3, MARVELD2, MAST4, MAT1A, MAT2A, MBD2, MBLAC2, MCC, MCCC2, MCIDAS, MCTP1, ME2, MED18, MEF2C, MEGF10, MELK, MEX3C, MIER3, MIMS2, MINAR2, MLANA, MLLT3, MOB3B, MOCS2, MPDZ, MROH5, MRPL17, MRPL50, MRPS27, MRPS30, MSANTD2, MSH3, MSMP, MT-CO3, MTAP, MTMR12, MTREX, MTX3, MUSK, MYO3B, MYO5B, MYORG, NAA35, NADK2, NANS, NARS1, NCBP1, NDUFAF2, NDUFS4, NEDD4L, NFIB, NFIL3, NIM1K, NIPBL, NIPSNAP3A, NLN, NMRK1, NNT, NOL6, NPR1, NPR2, NPR3, NR2F1, NREP, NRG1, NSA2, NTAQ1, NTRK2, NUDT12, NUDT2, NUP155, NXNL2, OIT3, ONECUT2, OSMR, OSTF1, OTP, OXCT1, PAIP1, PALM2AKAP2, PAM, PARP8, PAX5, PCGF3, PCSK1, PCSK5, PDCD1LG2, PDE4D, PDE6B, PDE8B, PDZD2, PGAP4, PGGT1B, PGM5, PHAX, PHF24, PIAS2, PIGG, PIGO, PIK3C3, PIK3R1, PIP5K1B, PJA2, PLAA, PLCXD3, PLEKHA5, PLGRKT, PLIN2, PLK2, PLPP1, PLPPR1, PMAIP1, POC5, POFUT3, POLI, POLK, POLR1E, POLR3G, PPIC, PPIP5K2, PPWD1, PRDM6, PRKAA1, PRLR, PRR16, PRRC1, PRUNE2, PRXL2C, PSAT1, PSD3, PSIP1, PSTPIP2, PTAR1, PTBP3, PTCD2, PTCH1, PTGER4, PTGR1, PTPRD, PTPRK, PUM3, QNG1, RAB27B, RAB3C, RAD1, RAD17, RAD23B, RAI14, RANBP3L, RASA1, RASEF, RASGRF1, RASGRF2, RAX, RCL1, REEP5, REXO1, RFESD, RFK, RFX2, RFX3, RGMB, RGP1, RGS7BP, RHOBTB3, RIC1, RICTOR, RIGI, RIMOC1, RIOK2, RIT2, RLN3, RMI1, RNF170, RNF180, RNF20, RNF38, ROR2, RORB, RPL17, RPL37, RPP25L, RPS23, RPS6, RUSC2, RXFP3, S100Z, S1PR3, SAXO1, SCAMP1, SEC11C, SECISBP2, SELENOP, SEMA4D, SEMA6A, SERF1A, SERINC5, SETBP1, SETD9, SGTB, SH3GL2, SHB, SHC3, SHOC1, SIGLEC15, SIGMAR1, SKA1, SKIC3, SKOR2, SKP2, SLC12A2, SLC14A2, SLC16A7, SLC1A1, SLC1A3, SLC24A2, SLC25A46, SLC25A51, SLC27A3, SLC27A6, SLC28A3, SLC30A5, SLC35D2, SLC38A9, SLC44A1, SLC45A2, SLC46A2, SLC49A3, SLC71A2, SLCO4C1, SLF1, SMAD2, SMAD4, SMAD7, SMARCA2, SMC2, SMC5, SMIM15, SMN1, SMU1, SNAPC3, SNCAIP, SNX18, SNX2, SNX24, SNX30, SPAG4, SPAG8, SPEF2, SPIN1, SPINK4, SPMIP6, SPTLC1, SREK1, SREK1IP1, SRFBP1, SRP19, SSBP2, ST8SIA3, ST8SIA4, ST8SIA5, STARD4, STARD6, STOML2, SUB1, SUSD1, SV2C, SVEP1, SYK, SYT4, TAF1C, TAL2, TARS1, TBC1D2, TBCA, TCF4, TDRD7, TEK, TENT2, TESK1, TESK2, THAP1, THBS4, TJP2, TLE1, TLE4, TLN1, TLN2, TMC1, TMC2, TMED7, TMEM107, TMEM161B, TMEM167A, TMEM171, TMEM174, TMEM175, TMEM215, TMEM252, TMEM267, TMEM271, TMEM38B, TMEM8B, TMOD1, TMPRSS15, TNFAIP8, TNPO1, TOMM5, TOPORS, TPGS2, TPM2, TPPP2, TRABD2A, TRAPPC13, TRIM14, TRIM23, TRIM36, TRMT10B, TRPM3, TRPM6, TSTD2, TTC33, TTC39B, TUSC1, TUT7, TXN, TXNL1, TYRP1, UBAP1, UBAP2, UBE2R2, UBQLN1, UGCG, UHRF2, UNC13B, UTP15, VCAN, VCP, VLDLR, VPS13A, WDR36, WDR41, WDR7, WDR70, XPA, XRCC4, YTHDC2, ZBTB35, ZBTB5, ZBTB7C, ZCCHC7, ZCCHC9, ZDHHC21, ZFAND5, ZFR, ZFYVE16, ZNF365, ZNF366, ZNF367, ZNF462, ZNF474, ZNF532, ZNF608, ZNF862, ZNG1A, ZSWIM6
Column: 40104_2024_1141_MOESM2_ESM.xlsx-18-Unnamed_1

Genes (566): ABCD1, ABCF1, ACKR5, ADCK5, ADCY4, ADCY6, AGAP2, AIF1, ALAS2, ALDOA, ALKBH7, ANKRD23, ANKRD39, AP2A1, APEX1, APEX2, APLP1, APOM, ARAF, ARF3, ARHGAP9, ARHGEF25, ARL2, ASF1B, ASPDH, ATAT1, ATF6B, ATG101, ATG4D, ATL3, ATP2B3, ATP5F1B, ATP6AP1, AVIL, AVPR2, AXL, B4GALNT1, B4GALT3, B9D2, BAG6, BAX, BBS1, BCAP31, BCAT2, BCL7C, BEST2, BGN, BICDL2, BLVRB, BOLA2B, BRSK1, BSCL2, C14orf119, C14orf93, C18orf54, C19orf53, C19orf81, C2CD4D, C2orf68, C6orf136, CA11, CACNA1A, CACNB3, CACNG6, CACNG7, CACNG8, CALM3, CALR, CAMSAP3, CARM1, CATSPERB, CCAR2, CCDC106, CCDC120, CCDC159, CCDC22, CCDC68, CCDC88B, CCDC97, CCHCR1, CCNB1IP1, CCNP, CCNT1, CCT8L2, CD22, CD2BP2, CD37, CDC42EP5, CDH24, CDK16, CDK4, CDKN2D, CEBPE, CFAP126, CFP, CHD8, CHMP4A, CLEC11A, CLEC17A, CLPP, CNIH2, CNNM3, CNTROB, COL5A3, COPZ1, CORO1A, CPT1C, CRB3, CSAD, CSRNP2, CTDSP2, CYB5D1, CYP27B1, CYP2F1, CYTH2, DAZAP2, DBP, DCAF11, DCC, DCTN2, DDIT3, DEDD2, DENND1C, DHX16, DMPK, DMWD, DNAAF3, DNAH2, DNAJB1, DNAJC4, DNM2, DOC2A, DOCK6, DPP3, DRC2, DTX3, DUSP9, EEF1AKMT3, EFNB3, EFS, EGLN2, EHMT2, ELAVL3, ELK1, EMC10, EMC4, EMP3, EPN1, EPOR, EPS8L1, ERBB3, ERF, ESRRA, ESYT1, ETFB, EXOSC5, FAM120C, FAM3A, FAM50A, FARSA, FBRS, FBXL19, FBXW9, FERMT3, FFAR1, FFAR3, FGD1, FGF21, FITM1, FKBP11, FKBP2, FKBPL, FLOT1, FLRT1, FLT3LG, FMNL3, FOXA3, FOXH1, FOXP3, FUZ, GABBR1, GAPDHS, GARIN5A, GDI1, GEMIN7, GIPC1, GLS2, GMPR2, GNG3, GNG8, GNL3L, GPAA1, GPKOW, GPR173, GPR84, GPT, GRAMD1A, GRIK5, GRIPAP1, GRM6, GSK3A, GUCY2D, HAS1, HAUS4, HAUS7, HCFC1, HDAC6, HIF3A, HIGD1C, HIPK4, HIRIP3, HNRNPUL1, HOMEZ, HOOK2, HOXC6, HSD17B14, HSPA12B, HSPB6, HSPBP1, IGLON5, IL27RA, ILF3, INO80E, IPO4, IRAK1, IRF2BP1, IRF3, IRF9, IRGC, ITPKC, IZUMO2, JOSD2, JPH4, JUNB, KANK2, KANSL2, KASH5, KCNA7, KCNAB3, KCND1, KCNJ14, KCNK4, KCNK6, KCNN4, KDELR1, KDM6B, KEAP1, KHSRP, KIF5A, KIFC2, KIRREL2, KLC2, KLHL33, KMT2B, KMT5C, KREMEN2, KRI1, L1CAM, LAGE3, LENG1, LENG8, LENG9, LETMD1, LIN37, LIN7B, LMTK3, LRP10, LRRC4B, LRRC8E, LTBP4, MACROD1, MAMSTR, MAP3K10, MAP4K1, MAPK3, MARCHF9, MARK2, MBD6, MBOAT7, MDP1, METTL1, METTL3, MIA, MIP, MMP14, MMP25, MPND, MPZ, MRPL52, MRPS18B, MYH14, MYL6, MYL6B, MYPOP, NDUFA3, NDUFB7, NFATC4, NKPD1, NOP9, NOSIP, NPHS1, NR1H2, NR4A1, NRSN2, NRXN2, NTF4, NTN5, NUCB1, NUDT22, NUMBL, ODAD1, ODAD3, OPLAH, ORAI3, OS9, OSBPL7, OSGEP, OTUB1, PACS1, PAFAH1B3, PALM3, PAQR4, PARP2, PCP2, PDLIM2, PDZD4, PELI3, PET100, PFKFB1, PHF8, PHKG2, PIH1D1, PIM2, PIP4K2C, PKMYT1, PLCB3, PLD3, PLEKHA4, PLPPR2, PLXNA3, PLXNB3, PNCK, PODNL1, POLI, PORCN, POU2F2, POU5F1, POU6F1, PPFIA3, PPOX, PPP1R10, PPP1R12C, PPP1R14A, PPP1R16A, PPP1R18, PPP1R3E, PPP1R3F, PPP6R1, PRDX2, PRDX5, PRIM1, PRKACA, PRKCG, PRKCSH, PRMT5, PRPH, PRR12, PRR14, PRRC2A, PRRG2, PRRT1, PRSS53, PRSS8, PRX, PSENEN, PSMB11, PSMB5, PSMD8, PSME1, PSME2, PSPN, PTGIR, PTPN18, PTPRH, QPRT, RAB1B, RAB27B, RAB2B, RAB3D, RAB4B, RAB5B, RABGGTA, RASAL3, RASGRP4, RASIP1, RBCK1, RBMS2, RCN3, RDH5, REC8, RELB, REM2, RENBP, RETN, RFX1, RGL3, RIPK3, RLN3, RNASEH2A, RNF181, RNF31, RPGRIP1, RPL13A, RPL18, RPS26, RPS6KA4, RRAS, RUVBL2, RXRB, RYR1, S1PR5, SAC3D1, SAE1, SALL2, SAPCD1, SCAF1, SCNM1, SDHC, SDR39U1, SEMA4C, SERPINI2, SERTAD1, SETD1A, SHMT2, SIPA1L3, SLC10A3, SLC17A7, SLC22A17, SLC25A23, SLC33A2, SLC35A2, SLC39A4, SLC39A7, SLC44A2, SLC44A4, SLC6A16, SLC6A8, SLC7A7, SLC7A8, SMARCC2, SNRNP70, SNX15, SOX12, SPHK2, SPIB, SPINT2, SPRED3, SPRYD3, SPRYD4, SPTBN4, SRCAP, SRPK3, STAC3, STAP2, STARD6, STAT6, STIP1, STRN4, STX10, STX1B, STX4, STXBP2, SWSAP1, SYN1, SYNGR4, SYP, SYT3, SYT5, TARBP2, TBC1D10B, TBKBP1, TBX21, TBX6, TCF19, TCF4, TEAD2, TECR, TEP1, TFE3, TFPT, TGFB1, TGFBR3L, THEM5, THOC6, THTPA, TIMM29, TIMP1, TINF2, TIPE2, TLCD3B, TM9SF1, TMC4, TMED1, TMEM143, TMEM150A, TMEM150B, TMEM187, TMEM205, TMEM86B, TMEM88, TMEM91, TMUB2, TNF, TNNT1, TNPO2, TOX4, TRAPPC1, TRIB3, TRMT1, TRMT112, TRPM4, TRPT1, TSFM, TSKS, TSLIG3C, TSPAN16, TSPAN31, TSPYL2, TSR2, TSSK4, TTC5, TTC9B, TTC9C, TTYH1, TUBB4A, TULP2, UBA1, UBL4A, UBL5, USP11, USP39, UXT, VKORC1, VMA22, VSIG10L, VWA7, WDR45, WDR49, WDR87, WNK3, WNT1, WRAP53, YIF1A, YIF1B, YIPF2, YJU2B, YPEL3, ZBTB12, ZBTB39, ZNF385A, ZNF574, ZNF653, ZNF668, ZNF784, ZNF865, ZSWIM4
Column: 40104_2024_1141_MOESM2_ESM.xlsx-19-Reviewing_the_missing_genes_with_Silkie_and_Mallard_genomes

Paper: PMC11745021
